Gene lists read by software from the paper's tables and supplementary files (Rummagene). Names were converted to human gene symbols, whatever the organism studied; row order is not kept.

Genes (6): L1CAM CXCR4 CD44 MUC16 CCR2 CXCR1
Column: cancers-13-01352.nxml--References
Caption: express various molecules related to OvCa cell adhesion. The representative molecules are listed in **Table 2**  Adhesion moleculesIntegrinsuPARCD44L1CAMMUC16sialyl-Lewisx (sLex)CD24CXCR4CXCR1CCR2

Paper: PMC8002484
